Paper: PMC12154009
Source: Rummagene, which extracts columns of genes from supplementary tables. Genes are given as human symbols even where the study used another organism, and not in the table's order.

Column: ijms-26-05359.nxml-Table_1-Gene_Symbol
Genes (15): ACSS2, APOC3, ELOVL6, FASN, GPD1, LIPA, LIPK, MAST3, MCAT, MOGAT1, NR4A3, SCD, SHOX, TNFRSF21, UNC119

Column: ijms-26-05359.nxml-Table_4-Gene
Genes (13): CSNK1G2, KAT2B, LIPE, PAK2, PLEKHA5, RABGGTB, SH2B3, SPOUT1, TOE1, USP6NL, UXT, WHR1, ZNHIT1
